Paper: PMC7661748 (part 3 of 4)
Gene lists read by software from the paper's tables and supplementary files (Rummagene). Names were converted to human gene symbols, whatever the organism studied; row order is not kept.

Column: Table_1.XLSX-Deletions-Unnamed_33
Caption: located within the amplified regions. whereas the deleted regions contained most of these genes (**Supplementary Tables S1**)  Click here for additional data file
Genes (1938): AADACL3 AADACL4 ABCA4 ABCB10 ABCD3 ABL2 ACADM ACAP3 ACBD3 ACBD6 ACKR1 ACOT11 ACOT7 ACP6 ACTA1 ACTL8 ACTN2 ACTRT2 ADAM15 ADAM30 ADAMTS4 ADAMTSL4 ADAR ADCY10 ADGRB2 ADGRL2 ADGRL4 ADIPOR1 ADORA1 ADORA3 ADPRS ADSS2 AGBL4 AGL AGMAT AGO1 AGO3 AGO4 AGRN AGT AGTRAP AHCTF1 AHCYL1 AHDC1 AIDA AIM2 AIRIM AJAP1 AK2 AK4 AK5 AKIRIN1 AKNAD1 AKR1A1 AKR7A2 AKR7A3 AKR7L AKT3 ALDH4A1 ALDH9A1 ALG14 ALG6 ALPL ALX3 AMIGO1 AMPD1 AMPD2 AMY1A AMY1B AMY1C AMY2A AMY2B ANGEL2 ANGPTL1 ANGPTL3 ANGPTL7 ANKRD13C ANKRD34A ANKRD35 ANKRD45 ANKRD65 ANP32E ANXA9 AP4B1 APCS APH1A APOA2 APOBEC4 AQP10 ARF1 ARHGAP29 ARHGAP30 ARHGEF10L ARHGEF11 ARHGEF16 ARHGEF19 ARHGEF2 ARID1A ARID4B ARL8A ARMH1 ARNT ARPC5 ARTN ARV1 ASAP3 ASB17 ASH1L ASPM ASTN1 ATAD3A ATAD3B ATAD3C ATF3 ATF6 ATG4C ATP13A2 ATP1A1 ATP1A2 ATP1A4 ATP1B1 ATP2B4 ATP5IF1 ATP5PB ATP6V0B ATP6V1G3 ATP8B2 ATPAF1 ATXN7L2 AUNIP AURKAIP1 AVPR1B AXDND1 B3GALNT2 B3GALT2 B3GALT6 B4GALT2 B4GALT3 BARHL2 BATF3 BCAN BCAR3 BCAS2 BCL10 BCL2L15 BCL9 BEND5 BEST4 BGLAP BLZF1 BMP8A BMP8B BNIPL BOLA1 BPNT1 BRDT BRINP2 BRINP3 BROX BSDC1 BSND BTBD19 BTBD8 BTF3L4 BTG2 C1QA C1QB C1QC C1QTNF12 C1orf105 C1orf115 C1orf116 C1orf122 C1orf141 C1orf146 C1orf159 C1orf162 C1orf174 C1orf185 C1orf198 C1orf21 C1orf210 C1orf216 C1orf226 C1orf35 C1orf50 C1orf52 C1orf53 C1orf54 C1orf56 C1orf74 C1orf87 C1orf94 C2CD4D C4BPA C4BPB C8A C8B CA14 CA6 CACHD1 CACNA1E CACNA1S CACYBP CADM3 CALML6 CAMK1G CAMK2N1 CAMSAP2 CAMTA1 CAP1 CAPN2 CAPN8 CAPN9 CAPZA1 CAPZB CASP9 CASQ1 CASQ2 CASZ1 CATSPER4 CATSPERE CC2D1B CCDC163 CCDC17 CCDC18 CCDC181 CCDC185 CCDC190 CCDC24 CCDC27 CCDC28B CCDC30 CCN1 CCNL2 CCSAP CCT3 CD101 CD160 CD164L2 CD1A CD1B CD1C CD1D CD1E CD2 CD244 CD247 CD34 CD46 CD48 CD52 CD53 CD55 CD58 CD5L CD84 CDA CDC14A CDC20 CDC42 CDC42BPA CDC42SE1 CDC7 CDC73 CDCA8 CDCP2 CDK11A CDK11B CDK18 CDKN2C CELA2A CELA2B CELA3A CELA3B CELF3 CELSR2 CENPF CENPL CENPS-CORT CEP104 CEP170 CEP350 CEP85 CEPT1 CERS2 CFAP107 CFAP126 CFAP141 CFAP144 CFAP276 CFAP45 CFAP57 CFAP74 CFH CFHR1 CFHR2 CFHR3 CFHR4 CFHR5 CGN CHD1L CHD5 CHI3L1 CHI3L2 CHIA CHIT1 CHML CHRM3 CHRNB2 CHTOP CIART CIMAP2 CIMAP3 CIROZ CITED4 CKS1B CLCA1 CLCA2 CLCA4 CLCC1 CLCN6 CLCNKA CLCNKB CLDN19 CLIC4 CLK2 CLSPN CLSTN1 CMPK1 CNIH3 CNIH4 CNKSR1 CNN3 CNR2 CNST CNTN2 COA6 COA7 COG2 COL11A1 COL16A1 COL24A1 COL8A2 COL9A2 COLGALT2 COP1 COPA COQ8A CORT COX20 CPLANE2 CPT2 CPTP CR1 CR1L CR2 CRABP2 CRB1 CRCT1 CREB3L4 CREG1 CRNN CROCC CRP CRTC2 CRYBG2 CRYZ CSDE1 CSF1 CSF3R CSMD2 CSRP1 CTBS CTH CTNNBIP1 CTPS1 CTRC CTSE CTSK CTSS CTTNBP2NL CYB561D1 CYB5R1 CYB5R5 CYP2J2 CYP4A11 CYP4A22 CYP4B1 CYP4X1 CYP4Z1 CZIB DAB1 DAP3 DARS2 DBT DCAF6 DCAF8 DCDC2B DCLRE1B DCST1 DCST2 DDAH1 DDI2 DDOST DDR2 DDX20 DDX59 DEDD DEGS1 DENND1B DENND2C DENND2D DENND4B DEPDC1 DESI2 DFFA DFFB DHCR24 DHDDS DHRS3 DHX9 DIO1 DIPK1A DIRAS3 DISC1 DISP1 DISP3 DLGAP3 DMAP1 DMBX1 DMRTA2 DMRTB1 DNAH14 DNAI3 DNAI4 DNAJB4 DNAJC11 DNAJC16 DNAJC6 DNAJC8 DNALI1 DNASE2B DNM3 DNTTIP2 DOCK7 DPH2 DPH5 DPM3 DPT DPYD DR1 DRAM2 DRAXIN DRC8 DSTYK DTL DUSP10 DUSP12 DUSP23 DVL1 DYNLT4 DYNLT5 DYRK3 E2F2 EBNA1BP2 ECE1 ECHDC2 ECM1 EDARADD EDEM3 EDN2 EEIG2 EFCAB14 EFCAB7 EFHD2 EFNA1 EFNA3 EFNA4 EGLN1 EIF2B3 EIF2D EIF3I EIF4G3 ELAPOR1 ELAVL4 ELF3 ELK4 ELOA ELOVL1 EMC1 ENAH ENO1 ENSA ENTREP3 EPB41 EPHA10 EPHA2 EPHA8 EPHB2 EPHX1 EPHX4 EPRS1 EPS15 EPS8L3 ERI3 ERICH3 ERMAP ERO1B ERRFI1 ESPN ESRRG ETNK2 ETV3 ETV3L EVA1B EVI5 EXO1 EXO5 EXOC8 EXOSC10 EXTL1 EXTL2 EYA3 F11R F13B F3 F5 FAAH FAAP20 FABP3 FAF1 FAM110D FAM131C FAM151A FAM163A FAM167B FAM177B FAM20B FAM43B FAM76A FAM78B FAM89A FASLG FBLIM1 FBXO2 FBXO28 FBXO42 FBXO44 FBXO6 FCAMR FCER1A FCER1G FCGR1A FCGR2A FCGR2B FCGR2C FCGR3A FCGR3B FCMR FCN3 FCRL1 FCRL2 FCRL3 FCRL4 FCRL5 FCRL6 FCRLA FCRLB FDPS FGGY FGR FH FHAD1 FHL3 FIRRM FLAD1 FLG FLG2 FLVCR1 FMN2 FMO1 FMO2 FMO3 FMO4 FMO5 FMOD FNBP1L FNDC10 FNDC5 FNDC7 FOXD2 FOXD3 FOXE3 FOXJ3 FPGT FPGT-TNNI3K FRRS1 FSAF1 FUBP1 FUCA1 FYB2 G0S2 GABPB2 GABRD GADD45A GALE GALNT2 GARIN4 GATAD2B GBA1 GBP1 GBP2 GBP3 GBP4 GBP5 GBP6 GBP7 GCLM GCSAML GDAP2 GFI1 GGPS1 GIPC2 GJA4 GJA5 GJA8 GJA9 GJB3 GJB4 GJB5 GJC2 GLIS1 GLMN GLMP GLRX2 GLUL GMEB1 GNAI3 GNAT2 GNB1 GNG12 GNG4 GNG5 GNL2 GNPAT GOLPH3L GOLT1A GON4L GORAB GPA33 GPATCH2 GPATCH3 GPATCH4 GPBP1L1 GPHRA GPHRB GPN2 GPR137B GPR153 GPR157 GPR161 GPR25 GPR3 GPR37L1 GPR52 GPR61 GPR88 GPSM2 GPX7 GREM2 GRHL3 GRIK3 GSTM1 GSTM2 GSTM3 GSTM4 GSTM5 GTF2B GUCA2A GUCA2B GUK1 H2AC18 H2AC19 H2AC20 H2AC21 H2AC25 H2BC18 H2BC21 H2BC26 H3-3A H3-4 H3C13 H3C14 H3C15 H4C14 H4C15 H6PD HAO2 HAPLN2 HAX1 HCN3 HCRTR1 HDAC1 HDGF HEATR1 HECTD3 HENMT1 HES2 HES3 HES4 HES5 HEYL HFM1 HHAT HHIPL2 HIPK1 HIVEP3 HJV HLX HMCN1 HMGB4 HMGCL HMGCS2 HMGN2 HNRNPCL1 HNRNPR HNRNPU HOOK1 HORMAD1 HP1BP3 HPCA HPCAL4 HPDL HRNR HS2ST1 HSD11B1 HSD17B7 HSD3B1 HSD3B2 HSPA6 HSPB7 HSPG2 HTR1D HTR6 HYI IARS2 IBA57 ICMT ID3 IER5 IFFO2 IFI16 IFI44 IFI44L IFI6 IFNLR1 IFT25 IGFN1 IGSF21 IGSF3 IGSF8 IGSF9 IKBKE IL10 IL12RB2 IL19 IL20 IL22RA1 IL23R IL24 IL6R ILDR2 ILF2 INAVA INKA2 INPP5B INSL5 INSRR INTS11 INTS3 INTS7 IPO13 IPO9 IQCC IQGAP3 IRF2BP2 IRF6 ISG15 ISG20L2 ITGA10 ITGB3BP ITLN1 ITLN2 ITPKB IVL IVNS1ABP JAK1 JMJD4 JTB JUN KANK4 KAZN KCNA10 KCNA2 KCNA3 KCNAB2 KCNC4 KCND3 KCNH1 KCNJ10 KCNJ9 KCNK1 KCNK2 KCNN3 KCNQ4 KCNT2 KCTD3 KDF1 KDM1A KDM4A KDM5B KHDC4 KHDRBS1 KIAA0040 KIAA0319L KIAA1614 KIAA2013 KIF14 KIF17 KIF1B KIF21B KIF26B KIF2C KIFAP3 KIRREL1 KISS1 KLF17 KLHDC7A KLHDC8A KLHDC9 KLHL12 KLHL17 KLHL20 KLHL21 KLHL27 KMO KNCN KPLCE KPNA6 KPRP KRTCAP2 KTI12 KYAT3 L1TD1 LAD1 LAMB3 LAMC1 LAMC2 LAMTOR2 LAMTOR5 LAPTM5 LAX1 LBR LCE1A LCE1B LCE1C LCE1D LCE1E LCE1F LCE2A LCE2B LCE2C LCE2D LCE3A LCE3B LCE3C LCE3D LCE3E LCE4A LCE5A LCE6A LCK LDLRAD1 LDLRAD2 LDLRAP1 LEFTY1 LEFTY2 LELP1 LEMD1 LENEP LEPR LEPROT LGALS8 LGR6 LHX4 LHX8 LHX9 LIN28A LIN9 LINGO4 LIX1L LMNA LMO4 LMOD1 LMX1A LPAR3 LPGAT1 LRIF1 LRIG2 LRP8 LRRC38 LRRC39 LRRC40 LRRC41 LRRC42 LRRC47 LRRC52 LRRC7 LRRC71 LRRC8B LRRC8C LRRC8D LRRIQ3 LRRN2 LSM10 LTAP1 LURAP1 LUZP1 LY9 LYPLA2 LYPLAL1 LYSMD1 LYST LZIC MAB21L3 MACF1 MACO1 MAD2L2 MAEL MAGI3 MAGOH MAN1A2 MAN1C1 MANEAL MAP10 MAP1LC3C MAP3K6 MAP7D1 MAPKAPK2 MARCKSL1 MARK1 MASP2 MAST2 MATN1 MCL1 MCOLN2 MCOLN3 MDM4 MEAF6 MECR MED18 MED8 MEF2D MEGF6 METTL13 METTL18 METTL25B MEX3A MFAP2 MFN2 MFSD2A MGST3 MIA3 MIB2 MICOS10 MICOS10-NBL1 MIER1 MIGA1 MIIP MINDY1 MIXL1 MKNK1 MLLT11 MMACHC MMEL1 MMP23B MNDA MNMIP1 MOB3C MORN1 MOV10 MPC2 MPL MPZ MPZL1 MR1 MROH7 MROH9 MRPL20 MRPL24 MRPL37 MRPL55 MRPL9 MRPS14 MRPS15 MRPS21 MRTO4 MSH4 MSTO1 MTF1 MTF2 MTFR1L MTHFR MTMR11 MTOR MTR MTX1 MUC1 MUL1 MUTYH MXRA8 MYBPH MYBPHL MYCBP MYCL MYOC MYOG MYOM3 MYSM1 NADK NASP NAV1 NAXE NBL1 NBPF1 NBPF10 NBPF11 NBPF14 NBPF15 NBPF3 NBPF4 NBPF6 NBPF9 NCDN NCF2 NCMAP NCSTN NDC1 NDUFS2 NDUFS5 NECAP2 NECTIN4 NEGR1 NEK2 NEK7 NENF NES NEXN NFASC NFIA NFYC NGF NHLH1 NHLH2 NHSL3 NIBAN1 NID1 NIPAL3 NIT1 NKAIN1 NLRP3 NME7 NMNAT1 NMNAT2 NOC2L NOL9 NOS1AP NOTCH2 NPHP4 NPHS2 NPL NPPA NPPB NPR1 NR0B2 NR1I3 NR5A2 NRAS NRDC NSL1 NSUN4 NT5C1A NTMT2 NTNG1 NTPCR NTRK1 NUAK2 NUCKS1 NUDC NUDT17 NUF2 NUP133 NUP210L NVL OAZ3 OBSCN ODF2L ODR4 OLFM3 OLFML2B OLFML3 OMA1 OPN3 OPRD1 OPTC OR10J1 OR10J5 OR10K1 OR10K2 OR10R2 OR10T2 OR10X1 OR10Z1 OR11L1 OR13G1 OR14A16 OR14C36 OR14I1 OR1C1 OR2AK2 OR2B11 OR2C3 OR2G2 OR2G3 OR2G6 OR2L13 OR2L2 OR2L3 OR2L8 OR2M2 OR2M3 OR2M4 OR2M5 OR2M7 OR2T1 OR2T10 OR2T11 OR2T12 OR2T2 OR2T27 OR2T29 OR2T3 OR2T33 OR2T34 OR2T35 OR2T4 OR2T5 OR2T6 OR2T8 OR2W3 OR4F16 OR4F29 OR4F3 OR4F5 OR6F1 OR6K2 OR6K3 OR6K6 OR6N1 OR6N2 OR6P1 OR6Y1 ORC1 OSBPL9 OSCP1 OTUD3 OTUD7B OVGP1 OXCT2 P3H1 PABPC4 PACC1 PADI1 PADI2 PADI3 PADI4 PADI6 PAFAH2 PALMD PANK4 PAPPA2 PAQR6 PAQR7 PARK7 PARP1 PARS2 PATJ PAX7 PBX1 PBXIP1 PCNX2 PCP4L1 PCSK9 PDC PDE4B PDE4DIP PDIK1L PDPN PDZK1 PDZK1IP1 PEA15 PEAR1 PEF1 PER3 PERM1 PEX10 PEX11B PEX14 PEX19 PFDN2 PFKFB2 PGBD2 PGBD5 PGD PGLYRP3 PGLYRP4 PGM1 PHACTR4 PHC2 PHF13 PHGDH PHLDA3 PHTF1 PI4KB PIAS3 PIGC PIGK PIGM PIGR PIGV PIK3C2B PIK3CD PIK3R3 PINK1 PIP5K1A PITHD1 PKLR PKN2 PKP1 PLA2G2A PLA2G2C PLA2G2D PLA2G2E PLA2G2F PLA2G4A PLA2G5 PLCH2 PLD5 PLEKHA6 PLEKHG5 PLEKHM2 PLEKHN1 PLEKHO1 PLK3 PLOD1 PLPP3 PLPPR4 PLPPR5 PLXNA2 PM20D1 PMF1 PMF1-BGLAP PMVK PNRC2 PODN POGK POGZ POLR3C POLR3GL POMGNT1 POU2F1 POU3F1 POU5F1B PPCS PPFIA4 PPIAL4A PPIAL4C PPIAL4D PPIAL4E PPIAL4F PPIAL4G PPIE PPIH PPM1J PPOX PPP1R12B PPP1R15B PPP1R8 PPP2R5A PPT1 PRAMEF1 PRAMEF10 PRAMEF11 PRAMEF12 PRAMEF13 PRAMEF14 PRAMEF15 PRAMEF17 PRAMEF18 PRAMEF19 PRAMEF2 PRAMEF20 PRAMEF22 PRAMEF4 PRAMEF5 PRAMEF6 PRAMEF7 PRAMEF8 PRAMEF9 PRCC PRDM16 PRDM2 PRDX1 PRDX6 PRELP PRG4 PRKAA2 PRKAB2 PRKACB PRKCZ PRMT6 PROK1 PROX1 PRPF3 PRPF38A PRPF38B PRR9 PRRC2C PRRX1 PRSS38 PRUNE1 PRXL2B PSEN2 PSMA5 PSMB2 PSMB4 PSMD4 PSRC1 PTAFR PTBP2 PTCH2 PTGER3 PTGFR PTGFRN PTGS2 PTP4A2 PTPN14 PTPN22 PTPN7 PTPRC PTPRF PTPRU PUM1 PUSL1 PYCR2 PYGO2 PYHIN1 QSOX1 RAB13 RAB25 RAB29 RAB3B RAB3GAP2 RAB42 RAB4A RABGAP1L RABGGTB RABIF RAD54L RALGPS2 RAP1A RAP1GAP RASAL2 RASSF5 RAVER2 RBBP4 RBBP5 RBM15 RBM34 RBM8A RBMXL1 RBP7 RC3H1 RCAN3 RCC1 RCC2 RCOR3 RCSD1 RD3 REG4 REN RER1 RERE RFX5 RGL1 RGS1 RGS13 RGS16 RGS18 RGS2 RGS21 RGS4 RGS5 RGS7 RGS8 RGSL1 RHBDL2 RHBG RHCE RHD RHEX RHOC RHOU RIIAD1 RIMKLA RIMS3 RIT1 RLF RNASEL RNF11 RNF115 RNF186 RNF187 RNF19B RNF2 RNF207 RNF220 RNF223 RNPC3 RNPEP RO60 ROR1 RORC RPA2 RPAP2 RPE65 RPF1 RPL11 RPL22 RPL5 RPRD2 RPS27 RPS6KA1 RPS6KC1 RPS8 RPTN RRAGC RRP15 RSBN1 RSPO1 RSRP1 RTCA RUMY1 RUMY2 RUMY4 RUNX3 RUSC1 RWDD3 RXFP4 RXRG RYR2 S100A1 S100A10 S100A11 S100A12 S100A13 S100A14 S100A16 S100A2 S100A3 S100A4 S100A5 S100A6 S100A7 S100A7A S100A8 S100A9 S100PBP S1PR1 SAMD11 SAMD13 SASS6 SCAMP3 SCCPDH SCMH1 SCNM1 SCNN1D SCP2 SCYL3 SDC3 SDCCAG8 SDE2 SDF4 SDHB SDHC SEC16B SEC22B SELE SELENBP1 SELENON SELL SELP SEMA4A SEMA6C SERBP1 SERINC2 SERPINC1 SERTAD4 SESN2 SETDB1 SF3A3 SF3B4 SFN SFPQ SFT2D2 SGIP1 SH2D1B SH2D2A SH2D5 SH3BGRL3 SH3BP5L SH3GLB1 SHC1 SHCBP1L SHE SHISA4 SHISAL2A SIKE1 SIPA1L2 SKI SLAMF1 SLAMF6 SLAMF7 SLAMF8 SLAMF9 SLC16A1 SLC16A4 SLC19A2 SLC1A7 SLC22A15 SLC25A24 SLC25A33 SLC25A34 SLC25A44 SLC26A9 SLC27A3 SLC2A1 SLC2A5 SLC2A7 SLC30A1 SLC30A10 SLC30A2 SLC30A7 SLC35A3 SLC35D1 SLC35E2B SLC35F3 SLC39A1 SLC41A1 SLC44A3 SLC44A5 SLC45A1 SLC45A3 SLC50A1 SLC5A9 SLC60A1 SLC66A1 SLC6A17 SLC6A9 SLC71A1 SLC9A1 SLC9C2 SLFNL1 SMAP2 SMCP SMG5 SMG7 SMIM12 SMPDL3B SMYD2 SMYD3 SNAP47 SNAPIN SNIP1 SNRNP40 SNRPE SNX27 SNX7 SOAT1 SORT1 SOX13 SPAG17 SPATA17 SPATA21 SPATA45 SPATA46 SPATA6 SPEN SPMIP3 SPOCD1 SPRR1A SPRR1B SPRR2A SPRR2B SPRR2D SPRR2E SPRR2F SPRR2G SPRR3 SPRR4 SPRTN SPSB1 SPTA1 SRARP SRGAP2 SRGAP2B SRM SRP9 SRRM1 SRSF10 SRSF11 SRSF4 SSBP3 SSR2 SSU72 SSX2IP ST3GAL3 ST6GALNAC3 ST6GALNAC5 ST7L STIL STK40 STMN1 STPG1 STRIP1 STUM STX12 STX6 STXBP3 SUCO SUSD4 SV2A SVBP SWT1 SYCP1 SYDE2 SYF2 SYNC SYPL2 SYT11 SYT14 SYT2 SYT6 SYTL1 SZRD1 SZT2 TACSTD2 TADA1 TAF12 TAF13 TAF1A TAF5L TAFA3 TAGLN2 TAL1 TARBP1 TARDBP TARS2 TAS1R1 TAS1R2 TAS1R3 TATDN3 TBCE TBX15 TBX19 TCEA3 TCEANC2 TCHH TCHHL1 TDRD10 TDRD5 TDRKH TEDDM1 TEKT2 TENT5B TENT5C TESK2 TEX35 TEX38 TFAP2E TFB2M TGFB2 TGFBR3 THAP3 THBS3 THEM4 THEM5 THEMIS2 THRAP3 TIE1 TIMM17A TINAGL1 TIPE2 TIPRL TLCD4 TLCD4-RWDD3 TLR5 TM2D1 TMCC2 TMCO1 TMCO2 TMCO4 TMED5 TMEM125 TMEM167B TMEM183A TMEM200B TMEM201 TMEM222 TMEM234 TMEM240 TMEM278 TMEM35B TMEM39B TMEM50A TMEM51 TMEM52 TMEM53 TMEM54 TMEM59 TMEM61 TMEM63A TMEM69 TMEM79 TMEM81 TMEM82 TMEM9 TMOD4 TNFAIP8L2-SCNM1 TNFRSF14 TNFRSF18 TNFRSF1B TNFRSF25 TNFRSF4 TNFRSF8 TNFRSF9 TNFSF18 TNFSF4 TNN TNNI1 TNNI3K TNNT2 TNR TOE1 TOMM20 TOMM40L TOR1AIP1 TOR1AIP2 TOR3A TP53BP2 TP73 TPM3 TPR TPRG1L TRAF3IP3 TRAF5 TRAPPC3 TRIM11 TRIM17 TRIM33 TRIM45 TRIM46 TRIM58 TRIM62 TRIM63 TRIM67 TRIT1 TRMT13 TRMT1L TRNAU1AP TRNP1 TSACC TSEN15 TSHB TSLIG1 TSNAX TSPAN1 TSPAN2 TSSK3 TSTD1 TTC13 TTC22 TTC24 TTC34 TTC39A TTC4 TTF2 TTLL10 TTLL7 TUFT1 TUT4 TXLNA TXNDC12 TXNIP TYW3 UAP1 UBAP2L UBE2J2 UBE2Q1 UBE2T UBE2U UBE4B UBIAD1 UBL4B UBQLN4 UBR4 UBXN10 UBXN11 UCHL5 UCK2 UFC1 UHMK1 UQCRH UQCRHL URB2 UROD USF1 USH2A USP1 USP21 USP24 USP33 USP48 UTP11 UTP25 UTS2 VAMP3 VAMP4 VANGL1 VANGL2 VASH2 VAV3 VCAM1 VHLL VN1R5 VPS13D VPS45 VPS72 VSIG8 VTCN1 VWA1 VWA5B1 WARS2 WASF2 WDR26 WDR3 WDR47 WDR64 WDR77 WDTC1 WLS WNT2B WNT3A WNT4 WNT9A WRAP73 XCL1 XCL2 XKR8 XPR1 YARS1 YBX1 YIPF1 YOD1 YRDC YTHDF2 YY1AP1 ZBED6 ZBTB17 ZBTB18 ZBTB37 ZBTB40 ZBTB41 ZBTB48 ZBTB7B ZBTB8A ZBTB8B ZC3H11A ZC3H12A ZCCHC17 ZDHHC18 ZFP69 ZFP69B ZFYVE9 ZMPSTE24 ZMYM1 ZMYM4 ZMYM6 ZMYND12 ZNF124 ZNF281 ZNF326 ZNF362 ZNF436 ZNF496 ZNF593 ZNF644 ZNF648 ZNF669 ZNF670 ZNF672 ZNF678 ZNF683 ZNF684 ZNF687 ZNF691 ZNF692 ZNF695 ZNF697 ZNHIT6 ZP4 ZRANB2 ZSCAN20 ZSWIM5 ZYG11A ZYG11B ZZZ3

Column: Table_1.XLSX-Deletions-Unnamed_34
Caption: located within the amplified regions. whereas the deleted regions contained most of these genes (**Supplementary Tables S1**)  Click here for additional data file
Genes (695): A1CF ABCC2 ABI1 ABLIM1 ABRAXAS2 ACADSB ACBD5 ACBD7 ACSL5 ACSM6 ACTA2 ACTR1A ADAM12 ADAM8 ADAMTS14 ADARB2 ADD3 ADGRA1 ADIRF ADK ADO ADRA2A ADRB1 AFAP1L2 AGAP4 AGAP5 AGAP6 AGAP9 AIFM2 AKR1C1 AKR1C2 AKR1C3 AKR1C4 AKR1C8 AKR1E2 ALDH18A1 ALOX5 ANAPC16 ANK3 ANKRD1 ANKRD16 ANKRD2 ANKRD22 ANKRD26 ANKRD30A ANTXRL ANXA11 ANXA7 ANXA8 ANXA8L1 AP3M1 APBB1IP ARHGAP12 ARHGAP19 ARHGAP21 ARHGAP22 ARID5B ARL3 ARL5B ARMC3 ARMH3 ARMS2 AS3MT ASAH2 ASAH2B ASB13 ASCC1 ATAD1 ATE1 ATOH7 ATP5F1C ATP5MK ATRNL1 AVPI1 BAG3 BAMBI BBIP1 BCCIP BEND7 BICC1 BLNK BLOC1S2 BMI1 BMPR1A BMS1 BNIP3 BORCS7 BTAF1 BTBD16 BTRC BUB3 C10orf105 C10orf120 C10orf53 C10orf62 C10orf67 C10orf71 C10orf88 C10orf90 C10orf95 C1QL3 CABCOCO1 CACNB2 CACUL1 CALHM1 CALHM2 CALHM3 CALML3 CALML5 CALY CAMK1D CAMK2G CASP7 CC2D2B CCAR1 CCDC172 CCDC186 CCDC3 CCDC6 CCDC7 CCNJ CCNY CCSER2 CDC123 CDH23 CDHR1 CDK1 CDNF CELF2 CEP55 CFAP43 CFAP46 CFAP58 CFAP70 CH25H CHAT CHCHD1 CHST15 CHST3 CHUK CISD1 CLRN3 CNNM1 CNNM2 COL13A1 COL17A1 COMMD3 COMMD3-BMI1 COMTD1 COX15 CPEB3 CPN1 CPXM2 CREM CRTAC1 CSGALNACT2 CSTF2T CTBP2 CTNNA3 CUBN CUEDC2 CUL2 CUTC CUZD1 CWF19L1 CXCL12 CYP17A1 CYP26A1 CYP26C1 CYP2C18 CYP2C19 CYP2C8 CYP2C9 CYP2E1 DCLRE1A DCLRE1C DDIT4 DDX21 DDX50 DENND10 DEPP1 DHTKD1 DHX32 DIP2C DKK1 DLG5 DMBT1 DNA2 DNAJB12 DNAJC1 DNAJC12 DNAJC9 DNMBP DNTT DOCK1 DPCD DPYSL4 DRGX DUSP29 DUSP5 DUX4 DYDC1 DYDC2 EBF3 EBLN1 ECD ECHDC3 ECHS1 EDRF1 EEF1AKMT2 EGR2 EIF3A EIF4EBP2 EIF5AL1 ELOVL3 EMX2 ENKUR ENO4 ENTPD1 ENTPD7 EPC1 ERCC6 ERLIN1 EXOC6 EXOSC1 FAM107B FAM13C FAM149B1 FAM170B FAM171A1 FAM204A FAM241B FAM24A FAM24B FAM25A FAM25C FAM25G FAM53B FANK1 FAS FBH1 FBXL15 FBXW4 FFAR4 FGF8 FGFBP3 FGFR2 FHIP2A FOXI2 FRA10AC1 FRAT1 FRAT2 FRG2B FRMD4A FRMPD2 FUOM FXYD4 FZD8 GAD2 GATA3 GBF1 GDF10 GDF2 GDI2 GFRA1 GHITM GJD4 GLRX3 GLUD1 GOLGA7B GOT1 GPAM GPR158 GPR15LG GPR26 GPRIN2 GRID1 GRK5 GSTO1 GSTO2 GTPBP4 HABP2 HACD1 HECTD2 HELLS HERC4 HHEX HIF1AN HK1 HKDC1 HMX2 HMX3 HNRNPF HNRNPH3 HOGA1 HPS1 HPS6 HPSE2 HSPA12A HSPA14 HTR7 HTRA1 IDE IDI1 IDI2 IFIT1 IFIT1B IFIT2 IFIT3 IFIT5 IKZF5 IL15RA IL2RA INA INPP5A INPP5F INSYN2A IPMK ITGA8 ITGB1 ITIH2 ITIH5 ITPRIP JAKMIP3 JCAD JMJD1C KAT6B KAZALD1 KCNIP2 KCNK18 KCNMA1 KIAA1217 KIF11 KIF20B KIF5B KIFBP KIN KLF6 KLLN KNDC1 LARP4B LBX1 LCOR LDB1 LDB3 LGI1 LHPP LIPA LIPF LIPJ LIPK LIPM LIPN LOXL4 LRIT1 LRIT2 LRMDA LRRC18 LRRC20 LRRC27 LRRTM3 LYZL1 LYZL2 LZTS2 MACROH2A2 MAP3K8 MAPK8 MARVELD1 MASTL MAT1A MBL2 MCM10 MCMBP MCU MEIG1 MGMT MICU1 MINDY3 MINPP1 MKI67 MKX MLLT10 MMP21 MMRN2 MMS19 MORN4 MPP7 MRC1 MRPL43 MRPS16 MSMB MSRB2 MSS51 MTG1 MTPAP MXI1 MYO3A MYOF MYOZ1 MYPN NANOS1 NCOA4 NDST2 NDUFB8 NEBL NET1 NEURL1 NEUROG3 NFKB2 NHLRC2 NKX1-2 NKX2-3 NKX6-2 NMT2 NOC3L NODAL NOLC1 NPFFR1 NPM3 NPS NRAP NRBF2 NRG3 NRP1 NSMCE4A NSUN6 NT5C2 NUDT13 NUDT5 NUTM2A NUTM2D OAT ODAD2 OGA OGDHL OIT3 OLAH OPALIN OPN4 OPTN OR13A1 OTUD1 P4HA1 PALD1 PANK1 PAOX PAPSS2 PARD3 PARG PAX2 PBLD PCBD1 PCDH15 PCGF5 PCGF6 PDCD11 PDCD4 PDE6C PDLIM1 PDSS1 PDZD7 PDZD8 PFKFB3 PFKP PGAM1 PGBD3 PHYH PHYHIPL PI4K2A PIK3AP1 PIP4K2A PITRM1 PITX3 PKD2L1 PLA2G12B PLAC9 PLAU PLCE1 PLEKHA1 PLEKHS1 PLPP4 PLXDC2 PNLIP PNLIPRP1 PNLIPRP2 PNLIPRP3 POFUT4 POLL POLR3A PPA1 PPIF PPP1R3C PPP2R2D PPP3CB PPRC1 PRAP1 PRDX3 PRF1 PRKCQ PRKG1 PRLHR PROSER2 PRPF18 PRTFDC1 PRXL2A PSAP PSD PSTK PTCHD3 PTEN PTER PTF1A PTPN20 PTPRE PWWP2B PYROXD2 R3HCC1L RAB11FIP2 RAB18 RASGEF1A RASSF4 RBM17 RBM20 RBP3 RBP4 REEP3 RET RGR RGS10 RHOBTB1 RNLS RPP30 RPP38 RPS24 RRP12 RSU1 RTKN2 RUFY2 SAMD8 SAR1A SCD SEC23IP SEC24C SEC31B SEC61A2 SEMA4G SEPHS1 SFMBT2 SFR1 SFRP5 SFTPA1 SFTPA2 SFTPD SFXN2 SFXN3 SFXN4 SGMS1 SGPL1 SH2D4B SH3PXD2A SHLD2 SHOC2 SHTN1 SIRT1 SKIDA1 SLC16A12 SLC16A9 SLC18A2 SLC18A3 SLC25A16 SLC25A28 SLC29A3 SLC35G1 SLC39A12 SLC68A1 SLF2 SLIT1 SLK SMC3 SMNDC1 SNCG SORBS1 SORCS1 SORCS3 SPAG6 SPMIP5 SPOCK2 SPRN SRGN ST8SIA6 STAM STAMBPL1 STK32C STN1 STOX1 SUFU SUPV3L1 SUV39H2 SVIL SYCE1 SYNPO2L SYT15 TACC2 TACR2 TAF3 TAF5 TASOR2 TBATA TBC1D12 TCERG1L TCF7L2 TCTN3 TDRD1 TECTB TET1 TEX36 TFAM THNSL1 TIAL1 TIMM23 TLL2 TLX1 TM9SF3 TMEM236 TMEM26 TMEM273 TMEM72 TNKS2 TRDMT1 TRIM8 TRUB1 TSPAN14 TSPAN15 TUBAL3 TUBB8 TUBGCP2 TYSND1 UBE2D1 UBTD1 UCMA UCN3 UNC5B UPF2 UROS USP54 USP6NL UTF1 VAX1 VCL VDAC2 VENTX VIM VPS26A VSIR VSTM4 VTI1A VWA2 WAC WAPL WASHC2A WASHC2C WBP1L WDFY4 WDR11 WDR37 WNT8B XPNPEP1 YME1L1 ZCCHC24 ZDHHC16 ZDHHC6 ZEB1 ZFAND4 ZFYVE27 ZMIZ1 ZMYND11 ZNF22 ZNF239 ZNF248 ZNF25 ZNF32 ZNF33A ZNF33B ZNF365 ZNF37A ZNF438 ZNF485 ZNF487 ZNF488 ZNF503 ZNF511 ZNF518A ZRANB1 ZSWIM8 ZWINT

Column: Table_1.XLSX-Deletions-Unnamed_35
Caption: located within the amplified regions. whereas the deleted regions contained most of these genes (**Supplementary Tables S1**)  Click here for additional data file
Genes (1230): AAMDC AASDHPPT ABCC8 ABCG4 ABTB2 ACAD8 ACAT1 ACCS ACCSL ACER3 ACP2 ACRV1 ACTN3 ACY3 ADAMTS15 ADAMTS8 ADM AGBL2 AHNAK AIP AKIP1 ALDH3B1 ALDH3B2 ALG8 ALG9 ALKBH3 ALKBH8 ALX4 AMBRA1 AMOTL1 AMPD3 ANAPC15 ANGPTL5 ANKK1 ANKRD13D ANKRD42 ANKRD49 ANO1 ANO3 ANO5 ANO9 AP2A2 APBB1 API5 APIP APLNR APLP2 APOA1 APOA4 APOA5 APOC3 AQP11 ARAP1 ARCN1 ARFGAP2 ARFIP2 ARHGAP1 ARHGAP20 ARHGAP32 ARHGAP42 ARHGEF12 ARHGEF17 ARL14EP ARL2 ARRB1 ART1 ART5 ASCL2 ASCL3 ASRGL1 ATG13 ATG16L2 ATG2A ATL3 ATM ATP5MG B3GAT1 B3GAT3 B3GNT6 B4GALNT4 BACE1 BAD BANF1 BARX2 BATF2 BBOX1 BBS1 BCL9L BCO2 BDNF BEST1 BET1L BIRC2 BIRC3 BKGD BLID BMAL1 BRMS1 BRSK2 BSCL2 BSX BTBD10 BTBD18 BTG4 BUD13 C11orf16 C11orf21 C11orf24 C11orf42 C11orf52 C11orf58 C11orf65 C11orf68 C11orf71 C11orf86 C11orf87 C11orf91 C11orf96 C1QTNF4 C1QTNF5 C2CD2L C2CD3 CABP2 CABP4 CADM1 CALCA CALCB CAPN1 CAPN5 CAPRIN1 CARD16 CARD18 CARNS1 CARS1 CASP1 CASP12 CASP4 CASP5 CAT CATSPER1 CATSPERZ CAVIN3 CBL CCDC15 CCDC34 CCDC73 CCDC81 CCDC82 CCDC83 CCDC85B CCDC86 CCDC87 CCDC88B CCDC89 CCDC90B CCKBR CCND1 CCS CD151 CD248 CD3D CD3E CD3G CD44 CD5 CD59 CD6 CD81 CD82 CDC42BPG CDC42EP2 CDCA5 CDHR5 CDK2AP2 CDKN1C CDON CELF1 CENATAC CEND1 CEP126 CEP164 CEP295 CEP57 CFAP300 CFAP68 CFL1 CHEK1 CHID1 CHKA CHORDC1 CHRDL2 CHRM1 CHRM4 CHRNA10 CHST1 CIMAP1A CKAP5 CLCF1 CLDN25 CLMP CLNS1A CLP1 CLPB CNGA4 CNIH2 CNOT12 CNTF CNTN5 COA4 COMMD9 COPB1 CORO1B COX8A CPSF7 CPT1A CRACR2B CREB3L1 CREBZF CRTAM CRY2 CRYAB CSKMT CSNK2A3 CSRP3 CST6 CSTF3 CSTPP1 CTNND1 CTR9 CTSC CTSD CTSF CTSW CTTN CUL5 CWC15 CWF19L2 CXCR5 CYB561A3 CYB5R2 CYP2R1 DAGLA DBX1 DCDC1 DCHS1 DCPS DCUN1D5 DDB1 DDB2 DDI1 DDIAS DDX10 DDX25 DDX6 DEAF1 DEFB108B DENND2B DENND5A DEPDC7 DEUP1 DGAT2 DGKZ DHCR7 DIXDC1 DKK3 DLAT DLG2 DNAJB13 DNAJC24 DNAJC4 DNHD1 DPAGT1 DPF2 DPP3 DRAP1 DRC12 DRD2 DRD4 DSCAML1 DTX4 DUSP8 DYNC2H1 E2F8 EED EEF1G EFEMP2 EHBP1L1 EHD1 EHF EI24 EIF1AD EIF3F EIF3M EIF4G2 ELF5 ELMOD1 ELP4 EML3 EMSY ENDOD1 EPS8L2 ESAM ESRRA ETS1 EXPH5 EXT2 F2 FADD FADS1 FADS2 FADS3 FAM111A FAM111B FAM168A FAM180B FAM181B FAM76B FAM89B FANCF FAR1 FAT3 FAU FBXO3 FCHSD2 FDX1 FDXACB1 FEN1 FERMT3 FEZ1 FGF19 FGF3 FGF4 FHIP1B FIBIN FIBP FJX1 FKBP2 FLI1 FLRT1 FNBP4 FOLH1 FOLR1 FOLR2 FOLR3 FOSL1 FOXR1 FOXRED1 FREY1 FRMD8 FSHB FTH1 FUT4 FXYD2 FXYD6 FXYD6-FXYD2 FYRD1 FZD4 GAB2 GAL GAL3ST3 GALNT18 GANAB GAS2 GATD1 GDPD4 GDPD5 GLB1L2 GLB1L3 GLYAT GLYATL1 GLYATL2 GNG3 GPHA2 GPR137 GPR152 GPR83 GRAMD1B GRIA4 GRIK4 GRK2 GRM5 GSTP1 GTF2H1 GUCY1A2 H2AX HARBI1 HBB HBD HBE1 HBG1 HBG2 HEPACAM HEPHL1 HEPN1 HIKESHI HINFP HIPK3 HMBS HNRNPUL2 HOATZ HPS5 HPX HRAS HSD17B12 HSPA8 HSPB2 HTATIP2 HTR3A HTR3B HYLS1 HYOU1 IFITM1 IFITM10 IFITM2 IFITM3 IFITM5 IFT46 IFTAP IGF2 IGHMBP2 IGSF22 IGSF9B IL10RA IL18 IL18BP ILK IMMP1L INCENP INPPL1 INS INS-IGF2 INSC INTS4 INTS5 IPO7 IRAG1 IRF7 IZUMO1R JAM3 JAML JHY JRKL KAT5 KBTBD3 KBTBD4 KCNA4 KCNC1 KCNE3 KCNJ1 KCNJ11 KCNJ5 KCNK4 KCNK7 KCNQ1 KCTD14 KCTD21 KDM2A KDM4D KDM4E KIAA1549L KIF18A KIRREL3 KLC2 KLHL35 KMT2A KMT5B KRTAP5-1 KRTAP5-10 KRTAP5-11 KRTAP5-2 KRTAP5-3 KRTAP5-4 KRTAP5-5 KRTAP5-6 KRTAP5-7 KRTAP5-8 KRTAP5-9 LAMTOR1 LARGE2 LAYN LDHA LDHAL6A LDHC LDLRAD3 LGALS12 LGR4 LIN7C LIPT2 LMNTD2 LMO1 LMO2 LPXN LRFN4 LRP4 LRP5 LRRC10B LRRC32 LRRC4C LRRC55 LRRC56 LRRN4CL LRTOMT LSP1 LTBP3 LTO1 LUZP2 LYVE1 MACROD1 MADD MAJIN MAML2 MAP3K11 MAP4K2 MAP6 MAPK8IP1 MARK2 MCAM MDK ME3 MED17 MED19 MEN1 METTL15 MFRP MICAL2 MMP1 MMP10 MMP12 MMP13 MMP20 MMP26 MMP27 MMP3 MMP7 MMP8 MOB2 MOGAT2 MPEG1 MPPED2 MPZL2 MPZL3 MRE11 MRGPRD MRGPRE MRGPRF MRGPRG MRGPRX1 MRGPRX2 MRGPRX3 MRGPRX4 MRPL11 MRPL16 MRPL17 MRPL21 MRPL23 MRPL48 MRPL49 MS4A1 MS4A10 MS4A12 MS4A13 MS4A14 MS4A15 MS4A2 MS4A3 MS4A4A MS4A5 MS4A6A MS4A6E MS4A7 MS4A8 MSANTD2 MSANTD4 MTA2 MTCH2 MTMR2 MTNR1B MUC15 MUC2 MUC5B MUC6 MUS81 MYBPC3 MYEOV MYO7A MYOD1 MYRF NAA40 NAALAD2 NAALADL1 NADSYN1 NAP1L4 NARS2 NAT10 NAV2 NCAM1 NCAPD3 NCR3LG1 NDUFC2 NDUFC2-KCTD14 NDUFS3 NDUFS8 NDUFV1 NECTIN1 NELL1 NEU3 NFRKB NHERF4 NKAPD1 NLRP10 NLRP14 NLRP6 NLRX1 NNMT NOX4 NPAS4 NPAT NR1H3 NRGN NRIP3 NRXN2 NTM NUCB2 NUDT22 NUDT8 NUMA1 NUP160 NUP98 NXF1 NXPE1 NXPE2 NXPE4 OAF OLFML1 OMP OOSP2 OPCML OR10A2 OR10A3 OR10A4 OR10A5 OR10A6 OR10AG1 OR10G4 OR10G7 OR10G8 OR10G9 OR10Q1 OR10S1 OR10V1 OR10W1 OR1S1 OR1S2 OR2AG1 OR2AG2 OR2AT4 OR2D2 OR2D3 OR4A15 OR4A16 OR4A47 OR4A5 OR4B1 OR4C11 OR4C12 OR4C13 OR4C15 OR4C16 OR4C3 OR4C45 OR4C46 OR4C6 OR4D10 OR4D11 OR4D5 OR4D6 OR4D9 OR4P4 OR4S1 OR4S2 OR4X1 OR4X2 OR51A2 OR51A4 OR51A7 OR51B2 OR51B4 OR51B5 OR51B6 OR51D1 OR51E1 OR51E2 OR51F1 OR51F2 OR51G1 OR51G2 OR51I1 OR51I2 OR51L1 OR51M1 OR51Q1 OR51S1 OR51T1 OR51V1 OR52A1 OR52A5 OR52B2 OR52B4 OR52B6 OR52D1 OR52E2 OR52E4 OR52E6 OR52E8 OR52H1 OR52I1 OR52I2 OR52J3 OR52K1 OR52K2 OR52L1 OR52M1 OR52N1 OR52N2 OR52N4 OR52N5 OR52R1 OR52W1 OR56A1 OR56A3 OR56A4 OR56A5 OR56B1 OR56B4 OR5A1 OR5A2 OR5AK2 OR5AN1 OR5AP2 OR5AR1 OR5AS1 OR5B12 OR5B17 OR5B2 OR5B21 OR5B3 OR5D13 OR5D14 OR5D16 OR5D18 OR5F1 OR5I1 OR5J2 OR5L1 OR5L2 OR5M1 OR5M10 OR5M11 OR5M3 OR5M8 OR5M9 OR5P2 OR5P3 OR5T1 OR5T2 OR5T3 OR5W2 OR6A2 OR6M1 OR6Q1 OR6T1 OR6X1 OR8A1 OR8B12 OR8B2 OR8B3 OR8B4 OR8B8 OR8D1 OR8D2 OR8D4 OR8G1 OR8G5 OR8H1 OR8H2 OR8H3 OR8I2 OR8J1 OR8J3 OR8K1 OR8K3 OR8K5 OR8U1 OR8U3 OR8U8 OR9G1 OR9G4 OR9G9 OR9I1 OR9Q1 OR9Q2 OSBP OSBPL5 OTUB1 OVCH2 OVOL1 P2RX3 P2RY2 P2RY6 P4HA3 PAAF1 PACS1 PACSIN3 PAFAH1B2 PAK1 PAMR1 PANX1 PANX3 PARVA PATE1 PATE2 PATE3 PATE4 PATL1 PAX6 PC PCF11 PCNX3 PCSK7 PDE2A PDE3B PDGFD PDHX PELI3 PEX16 PGA3 PGA4 PGA5 PGAP2 PGGHG PGM2L1 PGR PHF21A PHLDA2 PHLDB1 PHOX2A PHRF1 PICALM PIDD1 PIH1D2 PIK3C2A PITPNM1 PIWIL4 PKNOX2 PKP3 PLAAT2 PLAAT3 PLAAT4 PLAAT5 PLCB3 PLEKHA7 PLEKHB1 PLET1 PNPLA2 POGLUT3 POLA2 POLD3 POLD4 POLR2G POLR2L POU2AF1 POU2AF2 POU2AF3 POU2F3 PPFIA1 PPFIBP2 PPME1 PPP1CA PPP1R14B PPP2R1B PPP2R5B PPP6R3 PRCP PRDM10 PRDM11 PRDX5 PRG2 PRG3 PRMT3 PRPF19 PRR5L PRRG4 PRSS23 PSMA1 PSMC3 PSMD13 PTDSS2 PTGDR2 PTH PTPMT1 PTPN5 PTPRCAP PTPRJ PTS PUS3 PYGM QSER1 RAB1B RAB30 RAB38 RAB39A RAB3IL1 RAB6A RAD9A RAG1 RAG2 RAPSN RASGRP2 RASSF10 RASSF7 RBM14 RBM14-RBM4 RBM4 RBM4B RBM7 RBMXL2 RCE1 RCN1 RCOR2 RDX RELA RELT REXO2 RHOD RHOG RIC3 RIC8A RIN1 RNASEH2C RNF121 RNF141 RNF169 RNF214 RNF26 RNH1 ROBO3 ROBO4 ROM1 RPL27A RPLP2 RPS13 RPS25 RPS3 RPS6KA4 RPS6KB2 RPUSD4 RRAS2 RRM1 RRP8 RSF1 RTN3 RTN4RL2 SAA1 SAA2 SAA2-SAA4 SAA4 SAAL1 SAC3D1 SART1 SAXO4 SBF2 SC5D SCGB1A1 SCGB1C1 SCGB1D1 SCGB1D2 SCGB1D4 SCGB2A1 SCGB2A2 SCN2B SCN3B SCN4B SCT SCUBE2 SCYL1 SDHAF2 SDHD SELENOH SERGEF SERPING1 SERPINH1 SESN3 SF1 SF3B2 SHANK2 SIAE SIDT2 SIGIRR SIK2 SIK3 SIPA1 SIRAL1 SIRT3 SLC15A3 SLC17A6 SLC1A2 SLC22A10 SLC22A11 SLC22A12 SLC22A24 SLC22A25 SLC22A6 SLC22A8 SLC22A9 SLC25A22 SLC25A45 SLC29A2 SLC35C1 SLC35F2 SLC36A4 SLC37A2 SLC37A4 SLC39A13 SLC3A2 SLC43A1 SLC43A3 SLC5A12 SLC67A1 SLC6A5 SLCO2B1 SLN SMCO4 SMPD1 SMTNL1 SNX15 SNX19 SNX32 SORL1 SOX6 SPA17 SPATA19 SPCS2 SPDYC SPI1 SPINDOC SPON1 SPTBN2 SPTY2D1 SRPRA SRSF8 SSH3 SSRP1 ST14 ST3GAL4 STARD10 STIM1 STIP1 STK33 STT3A STX3 STX5 SVIP SWAP70 SYT12 SYT13 SYT7 SYT8 SYT9 SYTL2 SYVN1 TAF10 TAF1D TAF6L TAGLN TALDO1 TBC1D10C TBCEL TBX10 TCIRG1 TCN1 TCP11L1 TEAD1 TECTA TENM4 TESMIN TEX12 TH THAP12 THRSP THY1 THYN1 TIGD3 TIMM10 TIMM10B TIMM8B TIRAP TKFC TLCD5 TM7SF2 TMEM109 TMEM123 TMEM126A TMEM126B TMEM132A TMEM134 TMEM135 TMEM138 TMEM151A TMEM179B TMEM216 TMEM218 TMEM223 TMEM225 TMEM25 TMEM258 TMEM41B TMEM45B TMEM80 TMEM86A TMEM9B TMPRSS13 TMPRSS4 TMPRSS5 TMX2 TNNI2 TNNT3 TOLLIP TOP6BL TP53AIP1 TP53I11 TPCN2 TPH1 TPP1 TRAF6 TRAPPC4 TREH TRIM21 TRIM22 TRIM29 TRIM3 TRIM34 TRIM44 TRIM48 TRIM49 TRIM49D2 TRIM5 TRIM51 TRIM6 TRIM6-TRIM34 TRIM64 TRIM64B TRIM64C TRIM66 TRIM68 TRIM77 TRMT112 TRPC6 TRPM5 TRPT1 TSG101 TSGA10IP TSKU TSPAN18 TSPAN32 TSPAN4 TSSC4 TTC12 TTC17 TTC36 TTC9C TUB TUT1 TYR UBASH3B UBE2L6 UBE4A UBQLN3 UBQLNL UBTFL1 UBXN1 UCP2 UCP3 UEVLD UNC93B1 UPK2 UQCC3 USH1C USP2 USP28 USP35 USP47 UVRAG VEGFB VPS11 VPS26B VPS37C VSIG2 VSTM5 VWA5A VWCE WDR74 WEE1 WNT11 WT1 XRRA1 YAP1 YIF1A YPEL4 ZBED5 ZBTB16 ZBTB3 ZBTB44 ZC3H12C ZDHHC13 ZDHHC24 ZDHHC5 ZFP91 ZFPL1 ZFTA ZNF143 ZNF195 ZNF202 ZNF214 ZNF215 ZNF408 ZNHIT2 ZNRD2 ZP1 ZPR1 ZW10
